Paper: PMC9471676
Source: Rummagene, which extracts columns of genes from supplementary tables. Genes are given as human symbols even where the study used another organism, and not in the table's order.

Column: Table_4.xlsx-PPI_score-Gene1; Table_4.xlsx-PPI_score-Gene2
Caption: The interaction scores of PPIs are listed in **Supplementary File S3**  Interaction scores of protein–protein interactions and the context++score percentiles of the predicted microRNAs for four extremely downregulated differentially expressed genes (i.e., HSPA8, HSPA2, HSPA1B, and ARRB1)  Click here for additional data file
Genes (1867): DRG1, PSMG1, FRYL, PMF1, CMSS1, RERE, ADSL, SLC3A2, STX18, VIM, SERF2, WWC1, YJU2B, DUSP6, NOM1, SYNJ1, RPL22L1, RBFOX2, PNRC1, PDP2, SNRNP40, PDCD5, UBE2D2, TMEM106B, H6PD, PLAAT1, CUX1, PNP, CDC42BPG, PRELID3A, ATP6V1D, HIP1, SLC1A4, MIA3, ATP5PD, TOM1L2, PPIF, LRATD2, MTR, AMOTL1, MMP24, NNT, MRPL20, PRDX4, PLA2R1, TSPAN2, AKIRIN1, ATP1B3, GIGYF2, MAP3K9, MPDZ, CPSF4, EFR3B, CAMK1D, INTS1, RPL27A, JOSD1, VPS37B, MOB1B, UBE4B, LAMB2, PTPRF, KIRREL1, AK6, ATP9A, RAB3D, CETN3, NFKBIL1, GCLC, DIP2B, YIPF1, CCDC77, FBXL18, VLDLR, ANXA5, SEL1L, SEPTIN3, IGSF9B, TMEM208, ORMDL1, PIK3C2A, TIMP1, CAVIN1, RNF19B, LRP11, RREB1, SNX29, MRPS16, DDB2, UBR5, TOB1, WDFY3, ACACA, RPL10, IL10RB, COX14, CHPT1, ZNF263, MAP4, CORO2A, PDS5B, DICER1, C19orf25, MYO9A, DAPK1, CARNMT1, PRKAB1, SCAF11, YBX3, KPNA3, CETN2, HINT1, CMC2, TSFM, PSMA5, TET2, CDT1, TPT1, FBXO41, LMO7, PCSK6, BIRC6, SLC75A1, ZCCHC9, MAGI1, ACAT1, HPCAL4, LHFPL4, TIMM23, ICAM1, IVD, TBC1D14, PSMD14, SLC1A5, USP24, MAP1LC3B, ARPC2, TNS3, RIPK2, ERBB3, BTG1, ZNF274, TNRC6A, NCKAP1, XBP1, SPTBN2, OSGEP, DOCK4, MYO18A, ZNF239, CCND1, UBA52, ITGB1BP1, MT-CO3, KPNB1, IGFBP2, LTV1, CCDC59, EXO1, ZNF232, FBXO7, SNRPF, POLR2C, CELSR2, PIK3AP1, HMGN5, MYBL1, PKP1, SCNN1A, COMMD4, TMEM106C, POLB, TPRA1, ZNF48, B4GALT5, COMMD2, LMBRD2, STAT2, COMMD8, SMG6, SHANK2, NHS, MTX2, GNL3L, SETD7, UCHL1, COX7A2L, EMC4, EIF1B, TM2D2, RPL14, CLDN11, CIC, PRR11, RDX, YTHDF3, OARD1, COPS9, ANKS1A, ARCN1, PSMC1, ANKRD17, NDUFA6, STK40, MED14, TMEM268, CNBP, SRSF3, ARRDC2, PSMB1, GOLIM4, SETX, PCK2, MTPN, TMEM131, RAC1, PTPRS, FXYD5, CAD, SPOP, P2RY6, PRR3, ITGAV, DOCK1, WDR53, FAF1, PRRC2B, SEC61G, GDI2, IGFBP3, NFKBIE, RPL5, TRIM27, SLC35G2, MRTFB, CEBPG, PITPNM1, ELFN2, MED8, ATP1A3, GPRC5A, BTBD6, PSD4, ATP6V1G1, ZNF106, LSM10, UBQLN4, AREG, ASNS, HIPK2, CARMIL1, ARB2A, DDX3X, CNNM4, EIF4A2, PFKM, LAMTOR1, AMIGO2, NABP1, SLC35B1, SLC12A6, JDP2, PHLDA1, TIFA, CASP4, NEK9, H1-2, ZNF526, NUP88, CGAS, RAB32, LMTK2, KIF14, SPSB1, NFIL3, NES, WFS1, OPLAH, PXN, INCENP, MRPL48, LLGL1, OBSCN, ANGEL1, CXCL3, NOTCH2, EMC3, KCMF1, TCERG1, NIN, ZNRF1, BCL2L11, JUNB, CRNKL1, SPRY2, EIF4EBP1, TALDO1, CKAP5, MMAB, MAP2K3, RNF169, OSTM1, LAPTM4B, COX4I1, ACAP2, CD63, MRPL15, MRPL42, INSIG1, RRP1B, SNRNP200, SURF2, MYO1C, PSD3, CDK12, POLR1H, H1-0, KCNH1, DGCR8, CFAP97, GDF15, ZNF512B, MTSS2, NMT2, STT3A, PHLDB1, CLIP4, ELOB, POLR3G, GRPEL2, LGALS1, ARFGEF3, ATR, PRPF8, FMNL3, SQOR, PARL, SIN3B, EIF3A, PTPN3, DMXL2, AHNAK, MYH9, PLPP1, LYSET, ARRB1, DPYSL3, NOTCH3, H1-4, COA4, SNPH, PEDS1, UBE2D3, TNFAIP3, PIM3, MT-ATP6, EIF1, PITHD1, PDIA3, MKI67, GLI2, ZSCAN16, CFDP1, HNRNPA3, TMEM14B, NRBF2, PFKFB4, SLX4, EZH2, EXOC7, NEURL4, NCOR2, RGP1, PSMB3, ERCC4, TBC1D2, DDX6, PRKDC, MARF1, POLR2G, BLTP2, RFX7, PLCG1, APBA1, LGR4, MAD2L2, CCNB3, ZFAND2A, STX1A, LSM4, DSG2, HJURP, POLK, TGM2, LONRF2, ITPR3, DAAM1, SMG9, SIK3, MEIOC, RTF1, CDC42EP1, LAMA5, TOMM40, MYRF, LGSN, EGR1, SCNM1, OCIAD2, SDHAF2, CRACD, DUT, ATP8B1, MAST4, PCGF1, IPO9, CCDC144A, WARS1, MAT2A, ABHD2, RAD1, ASXL2, SORL1, ZC3H13, SPDL1, SLC44A2, SLC10A3, PKP2, CDCA5, ZFHX3, PSEN1, IER2, CGN, GPR180, JUP, FREM2, VCL, KIAA1549, AP2B1, ZNF140, BNIP1, CCN1, MOB1A, PCBP2, CLCF1, MRPS15, CUL4B, PCLO, GTF2E2, CLCN5, SMIM7, PTBP3, RASSF1, MYO5A, COPS2, SIAH2, MRPS5, ELOVL1, RPS6, KATNBL1, CCT8, CDC42BPA, SKIC2, MIIP, CDKN2D, IER3, SHROOM3, PUS7L, TMCO1, COPS5, ORAI2, DDX17, GPRIN2, GPATCH8, G0S2, ERC1, S100A2, TMEM70, MVK, ATP2B4, WDR45B, MEGF9, RAB38, ARL16, MYOF, EIF3M, PEA15, SMAGP, SEMA7A, NIT2, ACTR2, SLC25A15, CEP250, OAS3, PTPN11, DNTTIP1, CELSR3, RAPH1, PKN3, GRN, ARPC1A, LIMD1, SACS, PPFIA4, CELF2, PLEKHG4, DNAJB5, PRNP, SASH1, PTPN14, NDUFB10, GNL2, ATF7IP, SWI5, KLF6, CARS1, ADGRB2, SLFN13, NBEAL1, TMEM158, FAM120B, PPP3R1, GLRX3, TMEM245, PIK3CB, GADD45B, SUFU, LRRC42, GRB10, BFAR, TRAM2, OGDH, EIF4G1, ID1, COX5B, ARFGEF2, NCOA2, PPP1R12A, KIF13B, CAPZA2, ZDHHC20, ADPRM, PACS1, FYCO1, SALL2, SPTBN1, ACAA2, TIMM22, ARHGEF17, FTO, RALGPS2, HECTD3, LIMS1, ZNF850, PAFAH1B3, CBL, MYH14, PDLIM5, DOCK5, ATF3, LYRM4, EPDR1, TSR1, HTATIP2, ZPR1, LETM2, RAD51AP1, DUSP14, UNC13B, DUSP5, RIN1, CD320, EAPP, CBLC, ATP5MC2, SAT2, STAT3, APRT, CAVIN3, DDOST, NUFIP2, PTPRJ, LRP1, GABARAPL1, MRPL55, HRAS, TOMM7, RPL41, CNN2, RBL2, POP7, DGCR6, DDIT3, MCM3AP, BTF3L4, TSPYL4, RNF213, LAMB3, CDH1, RPS12, CCT4, MXRA7, ZNF618, ANKS6, RPL10A, STRAP, MANBAL, LRFN1, TACC1, CMTM4, DLG1, RPP40, NBPF15, NFKB2, IRF1, SYT12, NECTIN1, MUS81, CCDC174, ITPKB, COL12A1, BSG, IMPA1, AIF1L, SLC5A3, IREB2, EVC, QSER1, WDR45, RAB11FIP4, CTNND1, HBEGF, PIP5K1C, SNW1, PHIP, KDM3B, NEIL3, DNAJC14, EP400, IGF2R, GOT1, BCL2L1, SEC24D, APLN, LRRC40, B4GALT6, PSMB7, JUND, BPTF, CDCA4, REXO2, MT-ND4, FBXO28, FGFBP1, NAT9, SCARA5, SKIC8, SNRPD1, HAX1, RAB3B, RAN, LRRK1, CD59, CDC45, SUPT4H1, HYLS1, PLPP4, FUBP3, PARD3, ALKBH5, TRAF1, RPSA, UHRF2, ARPC5L, SCCPDH, GLRX2, MRPS12, MEGF8, BICD2, TRPT1, RAD51C, USF3, GLA, PSPH, SRI, MELK, ABLIM1, PFDN1, FNTA, MECOM, SBF1, RPL37A, CSPG4, PHKA2, DPYSL2, AKAP11, PHC2, GPT2, AAGAB, PLEKHG6, ERRFI1, F11R, NXT2, MRM3, MBNL1, TMOD3, MRPL52, PTPN2, TES, MRM2, PLEC, NQO1, CAP2, PIKFYVE, POLR1A, AQP3, P4HA1, AFAP1, HSPA2, JRK, ASCC3, CNOT1, CACYBP, NSUN5, CLIC1, SMIM29, SMC5, TSPAN3, ASIC1, DHTKD1, POLE4, RPLP2, MSANTD3, CCDC85C, NOP56, SLC4A4, FCHO2, MICAL2, TMEM11, NUDT12, AVEN, PRPF3, CHD3, CD55, RP2, RPS16, SERPINB8, PPT1, VGLL4, CD109, DHX38, TECPR1, WDR12, MAFG, CHEK1, AP1G1, SBNO1, MTMR4, AURKB, NCR3LG1, IRF2BP2, DOCK7, TM4SF1, LCORL, CLOCK, RPL13, TMSB10, ZNF773, SMARCC2, RAB9A, FAM177A1, GPD2, ARL10, RUBCN, NUP205, CSF2, DERL1, BLTP1, METTL4, PRRC2A, RPS17, RNASEH2B, KREMEN1, SQSTM1, NBEAL2, PPP1R16B, NOP10, AGO2, ZNF544, RAI14, MAPKBP1, BAZ2A, THYN1, HEXIM1, FLNC, KCTD12, HEATR1, NACA, TGIF1, LANCL1, JUN, LARP6, SLC25A28, SON, PAK1IP1, ARHGAP42, ATP6V1E1, NOP58, GINS3, SETD1B, CDK19, MED19, SIL1, BBLN, RND2, LIFR, TIMM44, CABIN1, PPP1R9A, NDUFA8, ZBTB38, RABEPK, UBR3, UGGT1, AFF1, GHITM, ARID2, TIAL1, ARHGAP22, DDX42, ABCA7, PBDC1, EDIL3, CTIF, RDH11, EIF4EBP2, ADCY3, TDP2, MBNL2, PPIA, DNMT3A, TTK, RPS21, BTF3, STC2, CUL5, TUBB4A, CXCL2, MGLL, MPP2, ESRP2, RPL3, SHPRH, ERP44, NACC1, SEC11A, TCIRG1, TIMM10, ROMO1, NCOR1, P2RY2, H3-3B, S100A6, ID3, SESN2, POLG, EXOSC3, CHAC1, PELO, CPSF1, MAD2L1BP, DKK1, EBNA1BP2, RPN2, TMEM164, HECTD2, TAF15, RPS27, REEP4, WDTC1, FAM78A, SIPA1L3, SACK1A, TMEM14C, GPR107, RPL4, SNRPB, ACADSB, BCORL1, DCUN1D5, TNRC6B, ZMAT3, DNAJC13, LAMA3, AIFM2, TXNDC12, SLC16A2, AHCYL2, EMP3, AGAP1, ADCY7, EHD2, ERH, MSI2, DYNLT3, PIK3C2B, BMPR2, GPCPD1, PEG10, UBXN7, PERP, SLCO2A1, DDIT4, VASH1, LRRCC1, CIT, MT1F, MYORG, EIF3K, GSR, MCTP1, GSTZ1, HEG1, TRIM11, TPCN1, DYNLRB1, MCCC2, FDFT1, YLPM1, HOOK1, SCAMP1, CSRP2, RPS8, GMFB, ATP11C, SVIL, CDK18, DOP1A, TECPR2, TSPAN5, HUWE1, MYLK, BOD1, NNMT, ATP13A3, NXT1, BRD3, JTB, UPF2, CXCL8, TRNAU1AP, NFAT5, DAB2IP, VPS13B, CTNNB1, SHB, SGCE, RNF181, LCMT1, IQGAP2, SRP14, STXBP1, DUSP1, DCAF7, RFC4, XRN1, MRPS7, TRMT61A, MT-ND1, PHGDH, RAVER1, OBI1, NAA10, SUMO1, FNBP1, TSG101, BRIP1, BRWD3, RNF157, MYO10, SMCHD1, PPP2CA, RASL10B, ATG2B, MGAT5, MRPS22, NPM1, PPP1R15A, RPSA2, PSAT1, TMEM18, MAPT, SEPTIN11, AHCYL1, RPP38, OGT, FAM120A, TRIM39, MED10, DYNC1H1, PEAK1, ANKRD2, WBP4, BBS10, ATP8B2, OSGIN2, MPHOSPH8, OSER1, MRPL18, CEP350, RAP2B, RPS19, ZKSCAN5, MICA, NCOA3, MLEC, NFE2L2, HSPG2, NDUFA10, MYL12B, FAM171B, TMED8, PURB, ZNHIT1, CAPN5, TIAM1, TRAF2, ZFAND3, NCAPD3, EXOSC9, MTCL2, SEC14L1, ITPRIP, ANTXR1, ISG20, SRRM2, HELZ, CLTA, CDIPT, CENPQ, SERPINB6, MED23, GCN1, SLC7A5, NDUFB9, SPAG7, MT1E, ATF4, CELSR1, TOP2A, ACLY, SHC1, R3HDM1, IGF1R, SLC25A5, OPTN, CFAP20, KIAA1671, MON2, CRYBG3, LAMTOR4, INO80C, ZC3HAV1, TTYH3, SLC41A1, PPP2CB, ATP5PF, METTL6, SRSF1, AURKA, DDI2, SRA1, TRRAP, TXNL4B, PIAS1, NOP16, ACTB, SLC35A4, TATDN2, COX19, MT-ND2, EPHA2, TRIM16, MT-ND6, ENDOV, RAC2, NTAQ1, SUSD2, COPS3, MYC, ADORA2B, CUL7, C1orf122, DIDO1, RALA, CSRNP1, LPCAT1, AVPI1, PLAU, GPD1L, ITGB3BP, INPP5B, MED1, NMNAT2, PLK3, TMEM87A, AKAP6, TMEM60, RPS4X, COA6, PTRH2, REPS1, ACSL4, CAVIN2, GIN1, RAB11FIP1, PRKCA, CUL9, PINX1, GNB4, CDKN1A, PSMB4, SCOC, MAFF, ECI2, PA2G4, KSR1, RP9, FOSL1, TXNRD1, ABCC5, ALG5, ACP1, EDEM3, UBR4, XRCC6, CLTC, TNFRSF10B, PSMD7, SPATA31H1, ZNF22, RUSF1, PCBD1, SAT1, RPRD2, EPB41L2, ORAI1, TJAP1, PADI2, LZTR1, NFKBIA, CDON, LMO4, GPN1, MT-CO1, ITPR1, IFFO2, NDUFB2, YRDC, DYNC1LI1, TMEM216, UBE4A, RER1, PLAUR, SMAD4, RNF8, DDX10, ZNF416, GPBP1, HOXB7, MYO6, UCP2, FAT1, SH3PXD2B, CTSB, TMBIM4, CLU, TARS1, BOD1L1, TAF1, DHRS7, OSGIN1, LARGE2, CPVL, H2AC6, IQSEC1, CTSA, LTAP1, CBR1, TOMM22, PAK2, TANC2, AUP1, MDN1, CDH3, VDAC2, HCFC1, ARHGEF2, DCUN1D1, SAMD12, SGSM2, CENPM, COP1, TIMCC, EHBP1L1, CHD9, EIF2S2, CTSD, CENPL, AKAP13, AREL1, SMC4, TNFRSF12A, EFNA1, SPRY4, ERGIC3, ATG3, PFKFB2, CHD7, GTF2I, RBCK1, ALKBH1, IER5, NTAN1, THBS1, MTOR, TNS4, EPG5, OSBP2, HP1BP3, ODC1, DHX9, CMIP, SLC7A6, PLEK2, ARPC4, NF1, BICC1, IGSF3, RAB39B, TSC22D3, HERC1, EPM2AIP1, KMT2C, SDC4, ARID1A, SPHK1, PPCDC, ACTN4, MT-CO2, TMEM94, INAVA, CHD8, TLN1, CHD6, OAZ1, ITPKA, BNIP3, EEF1B2, BRK1, FN1, ZCCHC17, MTHFD1L, IQCB1, FER, BIRC5, MSN, PTPN23, KCNQ3, TSEN15, DNAJB4, MAK16, AGO1, OLA1, WNK2, HNRNPA2B1, MRPS6, DNASE2, STARD7, BTG3, GYS1, KMT2B, PWP1, ITSN1, CKS1B, DPCD, TSLIG3A, TNFRSF10D, IQGAP1, SLC35H1, GLO1, CCDC9B, ARHGEF12, TBC1D5, EBP, TBCD, FBXO21, UHMK1, DAPK3, TP53BP1, SELENOS, AHNAK2, ZNF19, FRAS1, PLXNA1, ARNT2, TTC33, RHEB, MRPL58, ANKFY1, ZNF7, FAM120AOS, ARL6IP1, EP300, ADAP2, PARK7, TRERF1, NENF, IFT27, EEF1A1, NDUFA5, RAP1GAP2, SEC16A, MED12, YTHDC2, SFMBT2, PI4KA, S100A11, HEATR5A, ACTR6, ZBTB47, BOLA3, COQ2, CXCL1, SCEL, HDAC5, RBM17, HLA-B, SIK2, IRAK3, UPP1, POLR2A, TBC1D16, NID1, DIXDC1, PPARA, SLC7A2, ERGIC2, AKAP12, IGFBPL1, PSMG2, CCNB1IP1, HACL1, SRPRB, RIMS3, BIRC2, ENSA, LAMTOR2, FAM110A, IRAK2, RRM2, ALDH2, NSD1, EIF3E, MT-CYB, GSTO1, RPS14, SNRPD3, MINK1, RAB10, MRPL27, TMEM132A, UTP20, TTYH2, PRKRIP1, ACTG1, PRKAG1, KIN, PNMA1, CDC16, ZNF205, WDR70, ANGPTL4, DPH5, MT2A, TRIB3, RPTOR, ATP11A, TYW2, RPLP1, UHRF1, NDUFB11, RNF31, PLCB1, H2BC11, EEF2K, DDX59, PTPRE, TTC28, ARAP1, BBX, RELL2, LDHA, NUP214, ANKRD52, SKA1, CREB3L2, PPIE, ZMYND8, PIGM, NEURL1B, ETV4, LRP5, PLP2, SPG11, BTBD7, SIX4, SLC25A38, TSC22D1, ACAT2, COPA, HSBP1L1, RPL35A, PLEKHJ1, GULP1, RCN1, POP5, BBC3, ERP29, CHCHD3, MACF1, MAP1B, RPL19, LIF, KIDINS220, PCMTD2, CDC34, FAM111B, C1orf116, ATP7B, RPL38, PSMC2, TEP1, ATG2A, EID3, CCNB2, PSAP, SYNPO, HCCS, YAE1, CBX5, PSMA7, ZDHHC6, PKMYT1, FLG, PPARGC1B, HYAL3, RELB, EPAS1, PLCD1, MRPL40, HOXA11, CD83, PPL, SNAPIN, NOP9, LTB, EMSY, TRAPPC9, RPL36AL, MED6, HTT, TEX10, PRKAA1, RNF130, GEMIN7, ATP10A, RNF14, RABGGTB, TNFRSF21, TRIO, STARD9, ATAD1, NPM3, CHCHD2, MICAL3, WASF3, PSMG3, CTC1, EXOSC1, ARPC3, PCNT, SDR16C5, EXOC6B, CALB2, KARS1, MCC, RB1, SECISBP2L, ITPKC, PSMG4, FLNA, LUZP1, NFIB, ATM, UTRN, SLC39A10, UBE2B, COA8, KYNU, ZFTRAF1, RPAIN, MRPS21, DNM1, PLIN2, MTMR12, TUB, NAV1, ATP5F1A, IL6R, RRAGC, HAT1, PHACTR2, GRAMD1B, TERF2IP, ZFYVE26, URB1, CLNS1A, CDAN1, PTPRG, C11orf24, CCL20, CCT5, ZNF598, TTF2, PABPN1, TEDC1, NUBPL, EXOSC8, XRCC3, ETV5, ALKBH3, KIF1B, PSMC3, HMGN2, CDK7, KAT6A, HERC2, COBL, MYH10, SMAD7, DMXL1, FNDC3A, PRR13, DR1, GSK3B, ETAA1, STK11, TTC1, SSR2, RPL6, IAH1, RPS11, CCN2, NPC2, TAOK1, TLCD4, RPS28, PFDN2, F2RL2, EEIG2, WNK1, NDUFAB1, BCL9, CERS6, RANBP1, SKP2, TRAIP, NUDT2, PPA1, PPP1R10, S100A10, LRBA, ANXA2R, H2AX, ADGRL1, KLHL22, DPY30, PAXX, PRR14L, CDC42BPB, PTTG1, UBE2C, THOC1, BEX2, ZMYM3, TEAD1, ASAP2, SET, MTCL1, GPX1, NKD1, NCOA6, KANSL2, ATP7A, EIF2D, MAPKAPK5, EDC4, TRIM44, RPS6KA2, SYNGAP1, CEMIP2, FKBP5, NR4A2, PSME1, SZT2, HEXB, POM121, PNMA2, STARD3NL, SEC61A1, LSM6, DIP2A, REX1BD, BRCA2, UBAP2L, BRI3, IFT46, DLG5, VANGL1, FAM168A, SMARCA1, RARS1, ZNF16, NSMCE2, JAGN1, RBM39, EXTL3, PLRG1, JAK1, TRNP1, ITGAE, DHX8, SDF2, ADI1, TMX2, HECTD4, ZFYVE16, VPS13D, IVNS1ABP, SPATA2L, WDR81, DYNC1LI2, SAP18, USP49, SLC66A1, ZMIZ1, MTFR1L, SOD1, CTSL, C15orf40, WDR7, SCAMP5, LDHB, MT1M, B3GAT3, TNIK, CDC42EP2, NFIC, HMGN1, ASH1L, PSMC5, ARNT, ZBTB48, FNDC3B, RALGAPB, EMC7, PDCD2, NDST1, RGS10, HTRA1, ST6GALNAC4, ZBTB35, SSH3, ST7, PHLDA2, ASL, UBXN8, TIMM9, PKN2, KMT2D, SERTAD1, MICU3, SRRM1, PYCR2, DENND4C, CYP24A1, BRDT, FH, CTSZ, AP2S1, ID2, EFCAB14, UBALD2, TRMO, ZNF207, ANAPC1, ADAR, CCT2, SERPINE2, ALCAM, KIF5B, CES2, ORC5, VPS52, RPS20, MRPL54, ZZEF1, MTIF2, CENPA, DOCK6, EDN2, CLDND1, PHLPP1, EDA, MMP1, PARP1, EIF2B3, UAP1, VDAC3, FOXN3, DAP3, CCDC186, APBB2, PDPR, TANC1, RPL11, HINT2, MEA1, RPL18, NMI, HSPA1A, NVL, WDR6, ROR1, VARS2, EHBP1, HSPH1, APC, NAB2, EFR3A, PDRG1, YWHAH, DSP, NEU1, WWC2, SWAP70, CHIC2, PTP4A3, AFDN, KLF4, NLRC5, YARS1, ADORA1, PPIL1, WNT7B, GADD45A, BUD31, SIAH1, CD99, PTGR1, ZNF319, ZNF609, BIN1, ELMO3, TOMM34, ERCC2, GOLGA2, EXOC5, TTC22, PHC1, THSD4, RPL39L, TMEM156, SLC25A26, DTD1, SYT7, FBXO22, SEC24C, ISCA1, ZNF768, PSMD4, TMEM258, RALGAPA1, GSTA4, JCAD, DCTN1, TJP3, AFF4, SLC4A7, HAS3, CUTA, SEPHS2, ACOT9, ANAPC16, UCK2, FASN, LURAP1L, MAP3K20, PLEKHB1, HSPA8, SLC35D2, TRAPPC4, PRRC1, RPL13A, CDK2, CLSPN, PODXL, EPB41L1, GLIS2, MTHFD2, RPL36, ROBO4, RIMS4, VEGFA, PITPNM3, PGGHG, DOCK9, SNAPC5, RPS18, ABCA2, NFIX, USP22, ECHS1, HMGB2, UBE2M, SMC1A, RPL12, RNF7, POM121C, SARAF, KMT5A, ASAP1, PRKAR2A, ZHX3, ADAM19, LIMCH1, SLC6A6, YBEY, SDHD, UQCRFS1, PIK3R1, CD24, SLC30A1, RALGAPA2, HDAC4, TMEM147, HSPA1B, TIPARP, KMT2A, TEAD4, COPE, IRS1, NIT1, BCL9L, CZIB, ADCY1

Column: Table_1.docx-0-Gene_name
Caption: The protein expression levels of HSPA8, HSPA1B and HSPA2. ** and * indicate P-value < 0.01 and P-value < 0.05, respectively, after Student’s t-test  Click here for additional data file
Genes (8): SIAH1, GADD45A, IGFBP3, HSPA1B, ARRB1, HSPA2, GAPDH, HSPA8

Column: Table_3.xlsx-DE_genes_n_143-Ensembl_gene_ID
Caption: different samples, log2(FC) values, P-values, adjusted P-values, and regulation status are listed in the **Supplementary File S2**  All 2,902 differentially expressed (DE) genes including 143 extremely DE genes with chromosome positions, gene names, gene descriptions, read counts for each gene along different samples, log2(FC) values, P-values, adjusted P-values, and regulation status along six different samples  Click here for additional data file
Genes (110): ZFHX4, NR4A2, SALL2, HPCAL4, SPRY4, CCDC144A, GDF15, CCNB3, KMT2D, LYSET, TNXB, SLC30A1, DOP1A, SPATA31H1, MMP24, FRAS1, ARFGEF3, NES, AQP3, USF3, SIAH1, CACNA1B, HSPA8, ZIC4, CSF2, TSC22D3, PPP1R16B, ZNF19, FAM78A, SCARA5, SLC39A10, BIRC6, HSPA2, MEIOC, CCL20, CD37, PCLO, MT1M, TNS4, MYO18A, ANGPTL4, SAMD12, NOTCH3, GADD45A, CRYBG3, CELSR2, TRIB3, NAV1, FEM1A, OSGIN1, NCR3LG1, FGFBP1, IGSF9B, TSPAN2, SZT2, FLG, UBALD2, CAVIN2, MMP1, ZNF850, ARRB1, PPFIA4, CDC42BPG, PACSIN1, MT1F, KLRG2, NBEAL1, MN1, ITPR1, UTRN, CXCL2, MT1E, FREM2, PADI2, TUBB4A, HSPA1B, TRIM2, BTG1, SLC7A2, IGFBP3, NKD1, ADGRV1, RAPH1, ZNF773, ADAM19, ARMCX4, RNF150, HSPG2, RNF169, C14orf132, EDN2, GPRIN2, CSPG4, NFAT5, MT2A, MYBPH, MMP11, DDIT3, SHPRH, H1-4, PPP1R15A, F2RL2, LOC122539214, CXCL3, AKAP6, ANXA8L1, DUSP6, CGN, G0S2, HELZ

Column: Table_3.xlsx-DE_genes_n_143-Gene_name
Genes (109): CD37, TRIM2, RAPH1, BTG1, MT1F, CDC42BPG, MMP24, NAV1, CSPG4, F2RL2, AKAP6, DDIT3, ZNF773, TRIB3, SZT2, IGSF9B, ITPR1, HPCAL4, GADD45A, CSF2, PPP1R16B, CELSR2, TNXB, NOTCH3, FRAS1, USF3, AQP3, FLG, ARRB1, MMP11, SLC7A2, RNF169, HSPA1B, CCNB3, NFAT5, KMT2D, TUBB4A, GPRIN2, C14orf132, SPRY4, EDN2, SALL2, SIAH1, LYSET, SCARA5, MT2A, G0S2, MT1M, ANXA8L1, ZNF19, RNF150, MYO18A, HSPA2, SAMD12, PADI2, ZFHX4, TSC22D3, CGN, TSPAN2, MYBPH, ZNF850, OSGIN1, CCDC144A, MMP1, BIRC6, SHPRH, CAVIN2, UTRN, FREM2, NBEAL1, H1-4, FAM78A, MN1, ARMCX4, PPFIA4, NR4A2, PPP1R15A, DUSP6, TNS4, ARFGEF3, PCLO, NES, CRYBG3, ZIC4, SLC39A10, NCR3LG1, KLRG2, MT1E, SPATA31H1, IGFBP3, GDF15, HELZ, SLC30A1, HSPA8, UBALD2, ANGPTL4, CXCL2, HSPG2, ADAM19, MEIOC, NKD1, DOP1A, CXCL3, FEM1A, CACNA1B, ADGRV1, CCL20, PACSIN1, FGFBP1

Column: fendo-13-965379.nxml--Ensembl_gene_ID
Caption: where the top 10 downregulated DE genes and upregulated DE genes are shown in **Table 2**  Top 10 downregulated and upregulated differentially expressed genesHSPA8NAV1SDPRCGNHSPA2ADAM19GPRC5AMYO18AHSPG2HSPA1BPPP1R15ASNHG1MT1EOSGIN1CXCL2SLC30A1G0S2DDIT3TRIB3GADD45A
Genes (19): HSPA8, GADD45A, SLC30A1, HSPA1B, PPP1R15A, TRIB3, NAV1, MYO18A, OSGIN1, HSPA2, CXCL2, CAVIN2, ADAM19, HSPG2, GPRC5A, DDIT3, CGN, MT1E, G0S2
